Paper: PMC9201081
Source: Rummagene, which extracts columns of genes from supplementary tables. Genes are given as human symbols even where the study used another organism, and not in the table's order.

Column: fimmu-13-912526.nxml--m
Caption: patients. The roles of m6A modification in leukemia cells in AML are summarized in **Table 1**  The roles of m6A modification in leukemia cells in acute myeloid leukemiaMETTL3METTL14WTAPFTOALKBH5YTHDF2YTHDC1IGF2BP1
Genes (8): ALKBH5, FTO, IGF2BP1, METTL14, METTL3, WTAP, YTHDC1, YTHDF2

Column: fimmu-13-912526.nxml--Target_genes
Genes (11): ASB2, AXL, HOXB4, LILRB4, MERTK, MYB, MYC, PFKP, SP1, TACC3, TNFRSF1B
